Source: Rummagene, which extracts columns of genes from supplementary tables. Genes are given as human symbols even where the study used another organism, and not in the table's order.

Genes (6): C2, C3, C4A, C5, C6, C7
Column: v1.xml-Table_2-Unnamed_0

Paper: PMC3275644
